Paper: PMC9902562
Gene lists read by software from the paper's tables and supplementary files (Rummagene). Names were converted to human gene symbols, whatever the organism studied; row order is not kept.

Column: 42003_2023_4532_MOESM5_ESM.xlsx-Sheet1-Unnamed_5
Caption: Supplementary Data 3
Genes (52): ADAMTS10, AFG2B, ALDH1A1, APC, BDNF, BNC2, CCDC181, CDC42, CENPK, CHP1, COMTD1, CTSS, DCP2, DCT, DOCK8, FGL1, FST, HSD17B2, IL6ST, LVRN, MAP3K1, MLANA, MOCS2, NADK2, NDUFS4, NTRK2, PAM, PCSK2, PCSK5, PLIN2, RAI14, RGP1, RIC1, RRH, S100A10, SEMA6A, SLC12A9, SLC1A2, SLC45A2, SNX18, TIMP2, TNPO1, TRH, TRPM1, TXNDC5, TYR, TYRP1, UBE2K, VIM, VPS11, VPS18, ZBTB20

Column: 42003_2023_4532_MOESM6_ESM.xlsx-InversionLinked-Gene_Symbol; 42003_2023_4532_MOESM6_ESM.xlsx-Supp_Table-Unnamed_3
Caption: Supplementary Data 4
Genes (357): ABCA1, ABCA4, ABCA7, ABHD17A, ABHD17B, ABHD17C, ACER2, ACO1, ADAMTS17, ADAMTS19, ADGRV1, AGTPBP1, ALDH1A1, ALDH1A2, ALDH1A3, ALDH2, ANXA1, AOPEP, AP3S1, APBA1, APC, APTX, ARL14EPL, ARRDC2, ARRDC3, ARRDC4, ARSK, ATCAY, B4GALT1, B4GALT2, B4GALT4, BDP1, BNC1, BNC2, BNIP2, C9orf72, CARNMT1, CAST, CCDC112, CCNH, CDC14B, CDC42SE2, CDO1, CEMIP2, CEP120, CEP78, CER1, CETN3, CHD1, CHD2, CHRNA1, CHRNA10, CHRNA3, CHRNA4, CHRNA5, CHRNA6, CHRNB2, CHRNB3, CHRNB4, CHSY1, CHSY3, CKS1B, CKS2, CLTA, CLTB, CNTNAP1, CNTNAP2, CNTNAP5, COMMD10, CORO2A, CORO2B, COX7C, CPLX1, CSNK1A1, CSNK1D, CSNK1E, CSNK1G1, CSNK1G2, CSNK1G3, CTSK, CTSL, DAPK1, DAPK2, DCP2, DCT, DENND4A, DENND4C, DGKQ, DIRAS1, DIRAS2, DIRAS3, DMXL1, DMXL2, DNAJA1, DNAJA4, DNAJC15, DNAJC19, DNAJC25, ECPAS, EDIL3, EFNA1, EFNA3, ELAVL1, ELAVL2, ELAVL4, ELP1, ERCC6L2, ERV3-1, FANCC, FEM1A, FEM1C, FKTN, FN3K, FN3KRP, FNTA, FOCAD, FREM1, FSD1, FSD1L, FXN, GADD45A, GADD45B, GADD45G, GAK, GCNT1, GCNT3, GCNT4, GDA, GNE, GNG5, GOLM1, GRAMD2B, GRIN3B, GYPC, HABP4, HACD4, HAPLN1, HAPLN2, HAPLN4, HAUS6, HEMGN, HINT1, HNRNPK, HOOK3, HSD17B4, HSDL2, IDNK, IDUA, INIP, IREB2, ISCA1, ISOC1, KIAA0825, LINGO1, LINGO2, LINGO3, LIPC, LIPG, LMNA, LMNB1, LMNB2, LPAR1, LPAR3, LPL, LSM5, LURAP1L, LVRN, LYRM7, LYSMD3, MACIR, MAMDC2, MAN2A1, MARCHF2, MARCHF3, MBLAC2, MCC, MEF2C, MEGF10, MEGF11, MEGF6, MFGE8, MINAR2, MOB1B, MOB3C, MPDZ, MT-ND4L, MT-ND6, NAA35, NANS, NCBP1, NFIL3, NMRK1, NMRK2, NR2E3, NR2F1, NR2F2, NR2F6, NRG1, NTRK2, NUDT12, OSTF1, PALM2AKAP2, PCGF3, PCSK5, PDE6B, PDE6C, PEAR1, PHAX, PIGG, PIP5K1B, PIP5K1C, PJA2, PLIN2, POFUT3, POFUT4, PPIA, PPIB, PPIC, PPIF, PPIH, PPIP5K1, PPIP5K2, PRDM6, PRR16, PRRC1, PRUNE2, PRXL2C, PSAT1, PSIP1, PTAR1, PTBP1, PTBP2, PTBP3, PTCH1, PTCH2, PTGR1, PTPRD, PTPRE, PTPRF, PTPRS, RAD23B, RAP1A, RAP1B, RAP2A, RAP2B, RAP2C, RASA1, RASD2, RASEF, RBP4, REEP5, RFK, RGMB, RIGI, RMI1, RNF170, RNF38, RNF44, ROR1, ROR2, RORA, RORB, RPS6, S1PR1, S1PR3, S1PR4, SECISBP2, SEMA4D, SEMA6A, SERF1A, SERF2, SH3GL2, SH3GL3, SHB, SHC3, SHOC1, SKIC3, SLC12A2, SLC12A3, SLC25A46, SLC26A1, SLC26A11, SLC26A2, SLC27A3, SLC27A5, SLC27A6, SLC28A3, SLC35D2, SLC44A1, SLC44A3, SLC46A2, SLC49A3, SLC71A1, SLF1, SMC2, SMU1, SNAPC3, SNX1, SNX2, SNX24, SNX30, SNX7, SPIN1, SPINK4, SPTLC1, SRFBP1, SRP19, STARD4, SUSD1, SVEP1, SYK, TAL2, TBC1D2, TBC1D2B, TDRD7, THAP1, TIPE1, TIPE3, TLE3, TMC1, TMC2, TMED7, TMEM161A, TMEM161B, TMEM167A, TMEM175, TMEM215, TMEM38A, TMEM38B, TMOD1, TNFAIP8, TOPORS, TRIM14, TRIM46, TRPM3, TRPM7, TSTD2, TTC39B, TUT7, TXN, TYR, TYRP1, UBQLN1, UBQLN4, UGCG, VCAN, VPS13A, WDR36, WT1, XPA, ZDHHC21, ZFAND5, ZNF319, ZNF367, ZNF462, ZNF608, ZNF609
